Paper: PMC10818189
Source: Rummagene, which extracts columns of genes from supplementary tables. Genes are given as human symbols even where the study used another organism, and not in the table's order.

Column: mmc1.docx-2-Unnamed_9
Genes (102): ACO2, ADAM30, ADCY3, ANKRD55, ATG16L1, ATXN2, BACH2, BANK1, BTBD8, C17orf67, CARD9, CD226, CD28, CD6, CDC37, CDKAL1, CHP1, CPEB4, CRTC3, CXCR5, CYTH1, DAP, DENND1B, DNMT3B, DOCK7, DPH5, DUSP16, EDEM2, ERGIC1, F5, FIBP, FUT2, GAL3ST2, GCKR, GNA12, GPR18, GPR35, GPR65, HDAC7, HGFAC, HLA-B, HORMAD2, IFNGR2, IL18RAP, IL23R, IL2RA, INAVA, INTS11, IPMK, JAZF1, KSR1, LACC1, LSP1, LTBR, MAML2, MAP3K8, MST1, MUC19, MYRF, NDFIP1, NFATC1, NFKB1, NFKBIZ, NOD2, NR5A2, OSMR, PARK7, PLA2G4A, PLCL1, PPP5C, PRKCB, PTK2B, PTPN2, PUS10, RGS14, RIT1, RORC, RSBN1, RSPO3, SBNO2, SFMBT1, SKAP2, SLAIN2, SLC22A23, SLC39A11, SLC68A1, SMAD3, SP140, STAT3, STAT4, TET2, THADA, TMBIM1, TNFSF15, TSPAN14, TUBD1, UBE2L3, ZBTB38, ZFP90, ZMIZ1, ZNF300, ZNF831
